Paper: PMC8203787
Source: Rummagene, which extracts columns of genes from supplementary tables. Genes are given as human symbols even where the study used another organism, and not in the table's order.

Column: 41598_2021_91907_MOESM1_ESM.docx-0-Gene_Symbol; 41598_2021_91907_MOESM1_ESM.docx-0-Cytoband
Caption: tumour network and five normal networks lacking a clear consensus counterpart (see Supplementary Figs. **S1**)  Supplementary Information
Genes (23): ADGRG2, ARSD, DDX3Y, DDX43, EIF1AY, EIF2S3, KDM5C, KDM5D, KDM6A, NLGN4Y, NLRP2, PNPLA4, PUDP, RPS4X, RPS4Y1, SMC1A, STS, TBL1Y, USP9Y, UTY, ZFX, ZFY, ZRSR2
